Paper: PMC13631894
Gene lists read by software from the paper's tables and supplementary files (Rummagene). Names were converted to human gene symbols, whatever the organism studied; row order is not kept.

Column: mmc1.pdf-10-Name; mmc1.pdf-13-Name
Genes (22): ACVRL1, ADM, ANGPT2, AREG, CD302, CD83, CEACAM5, CHGA, CHI3L1, CKAP4, CLEC5A, COL6A3, EDA2R, EDN1, EFNA4, FGL1, FSTL3, GAST, GDF15, GFRA1, HAVCR1, HAVCR2

Column: mmc1.pdf-11-HPGDS; mmc1.pdf-14-HPGDS
Genes (24): HPGDS, ICAM5, IGFBP4, IGFBP7, IL19, IL22, ITGAV, MMP7, NPC2, PGF, PI3, PILRA, PLAUR, PVR, REG3A, RNASE6, RSPO1, RSPO3, SHISA5, SPINK1, SPINT1, SPON1, TFF1, TFF2

Column: mmc1.pdf-12-TFF2; mmc1.pdf-15-TFF2; mmc1.pdf-35-Unnamed_0
Genes (11): TFF3, THBS2, TIMP1, TIMP4, TNFRSF10B, TNFRSF11B, TNFRSF12A, TNFRSF1A, VSIG2, VSIG4, WFDC2

Column: mmc1.pdf-17-Unnamed_0
Genes (15): ACVRL1, ADM, ANGPT2, AREG, CD302, CD83, CEACAM5, CHGA, CHI3L1, CKAP4, CLEC5A, COL6A3, EDA2R, EDN1, EFNA4

Column: mmc1.pdf-29-Unnamed_0
Genes (15): FGL1, FSTL3, GAST, GDF15, GFRA1, HAVCR1, HAVCR2, HPGDS, ICAM5, IGFBP4, IGFBP7, IL19, IL22, ITGAV, MMP7

Column: mmc1.pdf-34-Unnamed_0
Genes (16): NPC2, PGF, PI3, PILRA, PLAUR, PVR, REG3A, RNASE6, RSPO1, RSPO3, SHISA5, SPINK1, SPINT1, SPON1, TFF1, TFF2

Column: mmc1.pdf-36-Unnamed_0
Genes (16): ADM, ANGPT2, AREG, CD302, CD83, CEACAM5, CHGA, CHI3L1, CKAP4, CLEC5A, COL6A3, EDA2R, EDN1, EFNA4, FGL1, FSTL3

Column: mmc1.pdf-37-Unnamed_0
Genes (14): GAST, GDF15, GFRA1, HAVCR1, HAVCR2, HPGDS, ICAM5, IGFBP4, IGFBP7, IL19, IL22, ITGAV, MMP7, NPC2

Column: mmc1.pdf-39-Unnamed_0
Genes (16): PI3, PILRA, PLAUR, PVR, REG3A, RNASE6, RSPO1, RSPO3, SHISA5, SPINK1, SPINT1, SPON1, TFF1, TFF2, TFF3, THBS2

Column: mmc1.pdf-40-Unnamed_0
Genes (9): TIMP1, TIMP4, TNFRSF10B, TNFRSF11B, TNFRSF12A, TNFRSF1A, VSIG2, VSIG4, WFDC2

Column: mmc1.pdf-41-Unnamed_0
Genes (11): AREG, CD302, CEACAM5, EDA2R, FSTL1, GAST, GDF15, HGF, IL19, PI3, PLA2G15

Column: mmc1.pdf-41-Unnamed_3
Genes (9): ADM, ANGPT2, FGL1, GDF15, IGFBP4, PLAUR, RNASE6, SPINK1, WFDC2

Column: mmc1.pdf-43-Unnamed_0
Genes (11): AREG, CD302, CEACAM5, CHI3L1, CKAP4, CREG1, EDA2R, FSTL1, GAST, GDF15, IL19

Column: mmc1.pdf-43-Unnamed_3
Genes (11): ACVRL1, ADM, ANGPT2, EFNA4, FGL1, GDF15, IGFBP4, PLAUR, SPINK1, TFF3, WFDC2

Column: mmc1.pdf-44-Unnamed_0
Genes (9): IL19, MMP7, PI3, PLA2G15, PLAUR, PVR, SCARB2, TFF2, TIMP1

Column: mmc1.pdf-45-Protein
Genes (9): AREG, EDA2R, FSTL1, GAST, GDF15, IL19, PI3, PLA2G15, PLAUR

Column: mmc1.pdf-49-Protein
Genes (7): ADM, ANGPT2, FGL1, GDF15, IGFBP4, PLAUR, WFDC2

Column: mmc1.pdf-50-Unnamed_0
Genes (11): AREG, CD302, CEACAM5, EDA2R, FSTL1, GAST, GDF15, IL19, PI3, PLA2G15, PLAUR

Column: mmc1.pdf-51-Mediator
Genes (8): AREG, CD302, CEACAM5, EDA2R, FSTL1, GAST, GDF15, IL19

Column: mmc1.pdf-77-Mediator; mmc1.pdf-78-Mediator
Genes (8): ADM, ANGPT2, FGL1, GDF15, IGFBP4, PLAUR, SPINK1, WFDC2
